Paper: PMC4411031
Source: Rummagene, which extracts columns of genes from supplementary tables. Genes are given as human symbols even where the study used another organism, and not in the table's order.

Column: pone.0124022.s005.xls-Sheet1-Unnamed_1; pone.0124022.s002.xls-Sheet1-Unnamed_1; pone.0124022.s004.xls-Sheet1-Unnamed_1; pone.0124022.s001.xls-Sheet1-Unnamed_1; pone.0124022.s003.xls-Sheet1-Unnamed_1
Caption: TCLP extractable Cd concentration and soil available phosphate in DAP treated soils and MPP treated soils.(XLS)  Click here for additional data file
Genes (9): SENP3, MPP2, MPP3, DLGAP2, MPP1, DAP3, TCP1, MPP4, SENP6
